Gene lists read by software from the paper's tables and supplementary files (Rummagene). Names were converted to human gene symbols, whatever the organism studied; row order is not kept.

Genes (5): PNPLA3, HSD17B13, TM6SF2, MBOAT7, GCKR
Column: APT-62-244.nxml-TABLE_1-Gene

Paper: PMC12239955
